Paper: PMC5528764
Gene lists read by software from the paper's tables and supplementary files (Rummagene). Names were converted to human gene symbols, whatever the organism studied; row order is not kept.

Column: MOL2-9-1081-s002.xlsx-7-Class-Gene_ID; MOL2-9-1081-s002.xlsx-7-Class-Gene_Name; MOL2-9-1081-s002.xlsx-FAD_vs_rest-Gene_ID; MOL2-9-1081-s002.xlsx-FAD_vs_rest-Gene_Name; MOL2-9-1081-s002.xlsx-FADJUV_vs_rest-Gene_ID; and 25 more
Caption: Results of all Significance Analyses of Microarrays (SAM) performed in the study  Click here for additional data file
Genes (105): NDRG1, VEGFA, LHFPL6, CENPF, MMP11, RAB25, NDC80, GNG11, ESR1, FABP5, CCNB1, GRHL2, KRT14, GATA3, VIM, NT5E, NECTIN3, MLPH, SLC16A3, FOXA1, FLVCR2, MAPT, RAD50, FGFR4, ERBB2, CD24, TMEM45B, JUP, PGR, ORC6, GRB7, CCNE1, GPR160, ANLN, NAT1, NUF2, MET, EPCAM, CDC20, FBN1, MKI67, EVI2A, DSP, GAL, CAV1, RRAGD, KRT17, CXXC5, KRT5, PNP, SFRP1, ANGPTL4, KRT19, DDIT4, ERBB3, CRYAB, P3H1, MDM2, FOXC1, PHGDH, CDC6, CDH3, TYMS, F11R, KRT8, RRM2, BLVRA, EXO1, PTEN, CLDN4, DDR1, AXL, EGFR, PLOD1, ZEB1, ACTR3B, ERBB4, TMEM158, CLDN3, CLDN7, UBE2C, ESRP1, RAD17, SH2B3, MIA, VAMP8, PIK3CA, SPINT1, MYBL2, MPP1, SPINT2, EMP3, UCHL1, MELK, BAG1, RB1, BIRC5, PTTG1, UBE2T, ADM, BCL2, MYC, SLC39A6, CEP55, KIF2C
